Source: Rummagene, which extracts columns of genes from supplementary tables. Genes are given as human symbols even where the study used another organism, and not in the table's order.

Genes (5): FABP4, FABP5, PLIN2, SPP1, TREM2
Column: mmc6.xlsx-Sheet1-Table_S5_Genes_included_for_survival_analysis_of_immune_cell_populations_in_neuroblastoma_Related_to_Figures_2_3_and_4
Caption: sequencing data based on key marker gene expression from our scRNA-seq dataset (Figures 2C; **Table S5**)  Table S5. Genes included for survival analysis of immune cell populations in neuroblastoma, related to Figures 2, 3, and 4

Genes (6): CD83, CXCL2, CXCL3, CXCL8, GPR183, TNFAIP3
Column: mmc6.xlsx-Sheet1-Unnamed_1

Genes (7): ARG2, CSF1R, FOLR2, KLF2, LYVE1, MAF, MRC1
Column: mmc6.xlsx-Sheet1-Unnamed_2

Genes (9): FCGR3A, FCN1, ICAM3, IFITM1, LILRA1, S100A4, S100A8, SELL, VCAN
Column: mmc6.xlsx-Sheet1-Unnamed_7

Genes (10): C1QA, C1QB, CCL3, CXCL3, CXCL8, GPR183, HLA-DPB1, HLA-DRA, IER3, TNFAIP3
Column: mmc6.xlsx-Sheet1-Unnamed_8

Genes (5): CD44, COTL1, KLRC1, XCL1, XCL2
Column: mmc6.xlsx-Sheet1-Unnamed_11

Genes (7): AHR, CCL20, CCR6, IL7R, KIT, RORC, TNFRSF18
Column: mmc6.xlsx-Sheet1-Unnamed_13

Genes (8): CD27, FKBP11, ITM2C, JCHAIN, MZB1, SEC11C, SSR4, XBP1
Column: mmc6.xlsx-Sheet1-Unnamed_16

Genes (8): AICDA, BACH2, MARCKSL1, MME, PRPSAP2, RAG1, VPREB1, VPREB3
Column: mmc6.xlsx-Sheet1-Unnamed_17

Genes (31): BCL2, CD27, CD38, CD3D, CD3E, CD3G, CD4, CD40LG, CD86, CHST4, CR2, CXCL13, CXCR5, FBXW4, FOXP3, FUS, GZMB, HAVCR2, IL21, IL6, IL7R, JCHAIN, LAMP3, LEF1, MKI67, MS4A1, MZB1, PDCD1, PECAM1, SELL, TCF7
Column: mmc6.xlsx-Sheet1-Unnamed_19

Genes (6): GNLY, GZMA, GZMB, KLRD1, NKG7, PRF1
Column: mmc6.xlsx-Sheet1-Unnamed_20

Genes (6): CCL3, CCL4, CCL4L2, CD69, IFNG, TNF
Column: mmc6.xlsx-Sheet1-Unnamed_23

Genes (8): CCL20, CCR6, CD4, KLRB1, RORA, RORC, TNFRSF18, TNFRSF4
Column: mmc6.xlsx-Sheet1-Unnamed_26

Genes (19): AIF1, APOE, BANK1, CD14, CD19, CD3D, CD3E, CD3G, CD4, CD68, CD8A, CD8B, CMC1, ELANE, LYZ, MS4A1, NCR1, NKG7, ZBTB16
Column: mmc4.xlsx-Sheet1-Table_S3_Gene_lists_used_for_pan_immune_survival_analysis_Related_to_Figure_1
Caption: sequencing data for 498 samples, based on gene expression signatures derived from our scRNA-seq (**Table S3**)  Table S3. Gene lists used for pan immune survival analysis, related to Figure 1

Genes (98): ACVR2A, ADGRE2, ALCAM, APOBEC3A, APOBR, AQP9, ARAP3, BMAL1, BTG2, CAPN2, CCR2, CCR5, CCR7, CD101, CD58, CFP, CGGBP1, CLEC5A, CRIP1, CST6, CST7, CYTIP, DDX21, DGKA, DIAPH1, DNAJB5, DSE, DUSP1, DUSP2, DUSP5, DUSP6, EMP3, EREG, ETV6, FCN1, FHOD1, FLNA, FRY, FUBP1, FYN, GNG11, H2BC12, H2BC21, HDGFL3, HMGCR, HMGCS1, HMGN4, HOMER2, IDO1, IER5, IL3RA, IRAK3, KCNN4, LAMP3, LRP8, LST1, MARCKSL1, MICALL2, MSC, NAB1, NETO2, NR4A3, NRGN, OLFM1, OLR1, ORAI2, ORMDL2, PDLIM7, PF4, PITPNM1, PLAC8, PLP2, PNP, PPBP, PPM1F, PTPRE, QPCT, RASAL1, RBM14, REL, RNF24, RNF41, S100A10, S100A12, S100A6, S100A8, S100P, SLC16A6, SLC39A8, SLC7A11, STK17B, TCIRG1, TES, TRAF1, TREM1, UCK2, VCAN, VDR
Column: mmc5.xlsx-Monocyte-Table_S4_Gene_lists_used_for_signature_scores_Related_to_Figure_2_and_4
Caption: based on existing scRNA-seq studies describing previously characterized tumor-derived monocyte and macrophage cell states (**Table S4**)  Table S4. Gene lists used for signature scores, related to Figures 2 and 4

Genes (21): AQP9, ATF3, BCL2A1, CCL20, CXCL2, CXCL8, DUSP2, EREG, G0S2, IL10, IL1B, IL1RN, IL6, NLRP3, OSM, PDE4B, PTGS2, PTX3, S100A8, TNF, TNFAIP3
Column: mmc5.xlsx-Inflammatory_monocyte-Inflammatory_monocyte

Genes (100): ABCA1, ABCC5, ABCG1, ACP5, ACY1, AKR1B1, ALDH1A1, AP1B1, APOC1, APOE, ATP6V0E2, ATP8A1, BDH2, BLNK, BLVRB, C1QA, CACNA2D3, CD209, CD28, CD59, CPM, CRTAP, CTSA, CTSD, CTSF, CXCL12, DBP, DENND2D, DGLUCY, DISC1, DNASE2, DYRK4, EPAS1, EPHX1, F13A1, FOLR2, FRMD4B, FXYD6, GATM, GDF15, GM2A, GNPDA1, GYPC, HEXA, HEXB, HGF, HS3ST2, HTR2B, IDH1, IGF1, IGFBP4, IRF8, ITGB5, ITSN1, KCNMA1, LGALS3BP, LILRB5, LYSET, MAF, MFHAS1, MGST2, MRC1, MS4A6A, MSR1, NDRG3, NUPR1, OSBPL1A, PDK3, PER3, PIK3IP1, PLD1, PLD3, PLTP, PRKACB, RAD51AP1, RHOBTB1, RNASET2, SCARB1, SCPEP1, SDC3, SDS, SELENOP, SIGLEC1, SLC38A6, SLC67A1, SLCO2B1, SPP1, STARD13, SUCLG2, TCN2, TIMP2, TLR7, TMEM135, TNFRSF21, TRIM32, TSPAN4, VAT1, VWA5A, WLS, WWP1
Column: mmc5.xlsx-Macrophage-Macrophage

Genes (13): CCL5, CCR7, CD40, CXCL10, CXCL11, CXCL9, IDO1, IL1A, IL1B, IL6, IRF1, IRF5, KYNU
Column: mmc5.xlsx-M1-M1

Genes (33): CCL13, CCL17, CCL18, CCL20, CCL22, CCL24, CCL4, CD163, CD200R1, CLEC7A, CSF1R, CTSB, CTSD, EGF, FASLG, FN1, IL10, IL4R, IRF4, LYVE1, MARCO, MMP14, MMP19, MMP9, TGFB1, TGFB2, TGFB3, TNFSF12, TNFSF8, VEGFA, VEGFB, VEGFC, VEGFD
Column: mmc5.xlsx-M2-M2

Genes (18): BTLA, CD70, CTLA4, ENTPD1, FOXP3, ICOS, IKZF2, IL10, IL2RA, LAG3, LAYN, LGALS1, NT5E, TGFB1, TIGIT, TNFRSF18, TNFRSF4, TNFRSF9
Column: mmc5.xlsx-Treg_activity-Treg_activity

Genes (29): CCL3, CCL4, CCL5, CST7, CTSW, EOMES, GNLY, GZMA, GZMB, GZMH, GZMK, GZMM, HOPX, IFIT3, IFNG, ITK, KLRB1, KLRC1, KLRC3, KLRD1, KLRG1, KLRK1, MYO1F, NKG7, PFN1, PRF1, SH2D1A, ZEB2, ZNF683
Column: mmc5.xlsx-Cytotoxicity-Cytotoxicity

Genes (28): BATF, BTLA, CD244, CD38, CREM, CTLA4, CXCL13, ENTPD1, EOMES, FOXP1, HAVCR2, LAG3, LAYN, MYO1E, MYO7A, NR4A1, NR4A2, NR4A3, PARK7, PDCD1, PHLDA1, PRDM1, SNAP47, TBX21, TIGIT, TOX, VHL, WARS1
Column: mmc5.xlsx-Exhaustion-Exhaustion

Paper: PMC9245004
